Gene lists read by software from the paper's tables and supplementary files (Rummagene). Names were converted to human gene symbols, whatever the organism studied; row order is not kept.

Genes (2400): A4GALT, AACS, AASS, ABCA10, ABCA6, ABCA8, ABCA9, ABCC5, ABCC9, ABCD2, ABCE1, ABCG1, ABHD17A, ABHD5, ABI3, ABI3BP, ABL2, ABLIM3, ABTB2, ACACA, ACACB, ACAP1, ACE2, ACLY, ACO1, ACOT11, ACP1, ACSF2, ACSL1, ACSL4, ACSM1, ACSM3, ACSS2, ACTA2, ACTG2, ACTN2, ACVR1C, ACVRL1, ADAM12, ADAM15, ADAM19, ADAM23, ADAM28, ADAMTS1, ADAMTS12, ADAMTS15, ADAMTS19, ADAMTS2, ADAMTS4, ADAMTS5, ADAMTS9, ADAMTSL3, ADAP2, ADARB1, ADCY3, ADCY4, ADCY6, ADCY7, ADCY9, ADGRB3, ADGRD1, ADGRE2, ADGRE5, ADGRF5, ADGRG1, ADGRG6, ADGRL2, ADGRL4, ADH1B, ADI1, ADIPOQ, ADIRF, ADISSP, ADPRHL1, ADRA1A, ADSS2, AEBP1, AFAP1, AFDN, AGAP2, AGBL4, AGL, AGMO, AGPAT2, AGT, AHCYL2, AHSA1, AIDA, AIF1, AIF1L, AIFM2, AK1, AKAP6, AKAP7, AKNA, AKR1A1, AKR1C1, AKR1C2, AKR1C3, AKT2, ALCAM, ALDH1A1, ALDH1A2, ALDH1L1, ALDH7A1, ALG5, ALK, ALKBH7, ALOX5, ALOX5AP, ALPK2, ANGPT1, ANGPTL1, ANGPTL4, ANGPTL8, ANK2, ANK3, ANKRD1, ANKRD13D, ANKRD2, ANKRD29, ANKRD33B, ANKRD36C, ANKRD9, ANKS1B, ANO1, ANO10, ANO5, ANPEP, ANTXR1, ANXA3, AOAH, AP1B1, AP1S2, AP2S1, APBA1, APBB1IP, APCDD1, APH1A, APMAP, APOBEC3C, APOBEC3G, APOD, APOE, APOL1, APOL3, APOL6, APOLD1, APOO, APPL1, AQP1, AQP3, AQP7, AR, ARAP1, ARAP2, AREG, ARF6, ARHGAP15, ARHGAP17, ARHGAP18, ARHGAP20, ARHGAP21, ARHGAP22, ARHGAP6, ARHGAP9, ARHGEF1, ARHGEF15, ARHGEF17, ARHGEF26, ARHGEF40, ARID5A, ARIH2, ARL1, ARL17B, ARL2, ARL3, ARL4C, ARL4D, ARL8B, ARMCX3, ARMCX4, ARPC1A, ARPC5L, ARRB1, ARRB2, ARSG, ART3, ASB15, ASB18, ASB2, ASCC2, ASNSD1, ASPA, ASPN, ASRGL1, ASS1, ASTN2, ATAD1, ATAD2, ATF6B, ATG13, ATG3, ATL2, ATN1, ATOH8, ATP10A, ATP10D, ATP11A, ATP6V0D1, ATP6V1B2, ATP8A1, ATP8B1, ATP8B4, ATP9A, ATR, AXL, B3GLCT, B3GNT2, B4GALNT3, BACE2, BACH2, BAD, BAIAP2L2, BANK1, BASP1, BATF, BAZ1B, BBS2, BCAM, BCAS2, BCAT1, BCL11A, BCL11B, BCL2, BCL2A1, BCL2L14, BCL3, BCO2, BCR, BEX3, BGN, BICC1, BICD1, BID, BIN2, BIRC3, BLCAP, BLTP3B, BLVRA, BLVRB, BMERB1, BMP5, BMPER, BMPR1B, BNC2, BNIP2, BPGM, BST2, BTBD3, BTG3, BTN3A2, BTNL9, BUB3, C10orf71, C11orf96, C12orf75, C14orf180, C19orf12, C19orf33, C1QA, C1QB, C1QC, C1QTNF1, C1RL, C1S, C1orf162, C1orf54, C2CD2, C2CD4B, C3, C3AR1, C5AR1, C6, C7, C8orf34, C9orf72, CA4, CA8, CAB39L, CABLES1, CACHD1, CACNA1H, CACNA2D3, CACYBP, CADM1, CADM2, CADM3, CADPS, CADPS2, CALCRL, CALHM2, CAMK2G, CAMK2N1, CAMK4, CAPG, CAPN1, CARD11, CARS1, CASC3, CASKIN2, CASP1, CASP8, CASQ2, CASZ1, CATSPERB, CAV1, CAVIN1, CAVIN2, CAVIN3, CBL, CBLN1, CBR1, CBX6, CCDC102B, CCDC141, CCDC200, CCDC3, CCDC50, CCDC68, CCDC80, CCDC85A, CCDC88A, CCDC88C, CCDC92, CCDC93, CCL3, CCL4, CCL4L2, CCL5, CCN2, CCN5, CCND2, CCR1, CCS, CCSER1, CD14, CD163, CD163L1, CD2, CD247, CD300A, CD300LG, CD320, CD34, CD37, CD38, CD3D, CD3E, CD3G, CD48, CD52, CD53, CD55, CD59, CD68, CD69, CD7, CD74, CD82, CD83, CD84, CD86, CD8A, CD93, CD96, CDA, CDC14A, CDC26, CDC42EP1, CDC42EP5, CDC42SE2, CDC50A, CDH13, CDH19, CDH2, CDH20, CDH23, CDH5, CDH6, CDHR3, CDIN1, CDK18, CDK19, CDK4, CDK6, CDKL1, CDKN1C, CDKN2D, CDO1, CDYL, CEBPA, CEMIP2, CENPP, CEP126, CEP162, CEP57, CEP68, CEPT1, CERS2, CERS6, CFAP20, CFAP36, CFAP61, CFD, CFH, CFI, CHD7, CHFR, CHL1, CHLSN, CHMP3, CHORDC1, CHRM2, CHST11, CHST12, CHST15, CHST9, CHSY3, CHTOP, CHURC1, CIB1, CIDEA, CIDEC, CIMAP1B, CITED2, CKB, CKLF, CKM, CKMT2, CLCN3, CLDN5, CLEC10A, CLEC14A, CLEC2B, CLEC2D, CLEC7A, CLIC2, CLIC3, CLIC5, CLINT1, CLIP4, CLMN, CLMP, CLOCK, CLSTN1, CLSTN2, CLTCL1, CLU, CMC1, CMTM7, CMTM8, CMYA5, CNIH1, CNKSR3, CNN1, CNOT12, CNOT6L, CNPY3, CNTFR, CNTLN, CNTN1, CNTN4, CNTNAP2, CNTNAP3B, CNTRL, COA3, COBL, COL12A1, COL14A1, COL15A1, COL1A1, COL1A2, COL21A1, COL23A1, COL24A1, COL27A1, COL28A1, COL3A1, COL4A3, COL4A4, COL5A1, COL5A3, COL6A3, COL6A6, COL8A1, COL9A3, COLEC12, COLGALT1, COPS8, COQ10A, CORIN, CORO1A, CORO2B, COTL1, COX4I2, COX6A2, COX7A1, COXFA4L2, CPE, CPEB3, CPM, CPNE1, CPNE5, CPNE8, CPVL, CR1, CRBN, CREB5, CREG1, CREM, CRIP1, CRIPT, CRISPLD2, CRLS1, CRYBG1, CRYM, CSAD, CSDC2, CSF1R, CSF2RA, CSGALNACT1, CSGALNACT2, CSNK1E, CSRP1, CSRP2, CSRP3, CST7, CSTA, CTDSP2, CTIF, CTNNBIP1, CTNND2, CTSA, CTSB, CTSD, CTSH, CTSS, CTSW, CTSZ, CTTNBP2NL, CX3CL1, CX3CR1, CXCL1, CXCL12, CXCL16, CXCL2, CXCL3, CXCL8, CXCR4, CYB5A, CYBA, CYBB, CYBC1, CYBRD1, CYFIP2, CYGB, CYLD, CYP1B1, CYP20A1, CYP27A1, CYP4B1, CYP4X1, CYP7B1, CYSLTR2, CYTH2, CYTH4, CYTIP, CYYR1, CZIB, DAAM2, DAB1, DAB2, DACH1, DAG1, DAPK1, DAPK2, DBN1, DCBLD1, DCLK1, DCN, DCP1B, DCTN2, DCUN1D4, DDI2, DDIT3, DDR2, DDX27, DDX60L, DEDD2, DEGS1, DELE1, DENND2A, DENND2D, DENND3, DENND4B, DEPTOR, DGAT1, DGAT2, DGKG, DGKH, DGKI, DGLUCY, DHDDS, DHRS3, DHX15, DIP2B, DIP2C, DIPK2B, DIS3L2, DISC1, DIXDC1, DLC1, DLL4, DMAC1, DMPK, DMXL2, DNAH11, DNAJA4, DNAJB1, DNAJB4, DNAJB9, DNAJC10, DNAJC5, DNAJC6, DNM3, DNMT1, DOCK10, DOCK2, DOCK3, DOCK5, DOCK6, DOCK7, DOCK9, DOK2, DOK6, DPF3, DPM3, DPT, DPY19L2, DPY19L3, DPYSL3, DRAM1, DRAM2, DSCAML1, DTWD1, DTX3, DUSP2, DUSP22, DUSP23, DUSP4, DYNC1I1, DYNC2H1, DYNLT3, DYSF, EBF2, EBF3, EBP, ECM1, ECM2, ECRG4, ECSCR, EDA, EDNRA, EDNRB, EEPD1, EFCAB14, EFEMP1, EFHD1, EFHD2, EFNA1, EFNA5, EFNB1, EFNB2, EGFL7, EGFLAM, EGFR, EGLN1, EGLN3, EHBP1, EHD1, EHD2, EI24, EIF2AK2, EIF2AK3, EIF2AK4, ELK3, ELMOD3, ELN, ELOVL6, EMB, EMC2, EMCN, EMD, EMILIN1, EMILIN2, ENDOD1, ENOSF1, ENOX1, ENPEP, ENPP2, ENTPD1, ENTREP1, EPB41L1, EPHA3, EPHA6, EPHB1, EPOR, EPS15L1, EPS8, ERBB3, ERBB4, EREG, ERG, ERGIC2, ERN1, ERO1B, ESAM, ESR1, ESRRA, ESRRG, ETS2, EVL, EXOC1, EXOG, EYA2, EYA4, EYS, F13A1, F3, F8, FAAP20, FABP3, FABP5, FADS1, FADS2, FAM107A, FAM110B, FAM110D, FAM114A1, FAM162A, FAM162B, FAM167B, FAM171A1, FAM204A, FAM20A, FAM20C, FAM228B, FAM3C, FAM89A, FAR2, FARP1, FARP2, FASN, FASTKD1, FAT1, FBLIM1, FBLN1, FBLN2, FBLN5, FBN1, FBN2, FBXL3, FBXO28, FBXO32, FBXO40, FBXO7, FCER1G, FCGR1A, FCGR2A, FCGR2B, FCGR3A, FCGRT, FCHO2, FCMR, FCN1, FCN3, FGD2, FGD3, FGD5, FGF1, FGF12, FGF13, FGF14, FGF2, FGF7, FGFBP2, FGFR1OP2, FGL2, FHIP1A, FHL5, FHOD3, FKBP10, FKBP11, FKBP15, FKBP1A, FKBP3, FKBP9, FLNB, FLT1, FMC1, FMN1, FMNL1, FMNL3, FMO2, FN1, FN3K, FNBP1L, FNDC4, FOLR2, FOXN2, FOXP2, FPR1, FPR3, FREM1, FRMD3, FRMD4B, FRMD5, FRMD6, FRZB, FSD2, FUT8, FXYD1, FXYD3, FXYD5, FYB1, FYB2, FZD4, G0S2, GABRB1, GABRE, GADD45G, GALNT10, GALNT17, GALNT18, GALNT2, GAREM1, GARNL3, GARRE1, GAS2, GAS2L3, GAS6, GAS7, GASK1B, GATA2, GBP1, GBP4, GCA, GCLM, GCNT2, GDPD5, GEM, GFPT1, GFPT2, GGT5, GHR, GIGYF1, GIMAP1, GIMAP4, GIMAP6, GIMAP7, GIMAP8, GINS3, GJA1, GJA4, GJC1, GK, GLA, GLCE, GLDN, GLI3, GLIPR1, GLIS3, GLO1, GLRX5, GMFG, GMPR, GNA13, GNA14, GNG11, GNG7, GNL1, GNLY, GNS, GOLIM4, GOT1, GPAM, GPAT2, GPC5, GPC6, GPD1, GPD1L, GPD2, GPIHBP1, GPM6B, GPNMB, GPR137B, GPR155, GPR171, GPR183, GPR34, GPR65, GPRC5B, GPRC5C, GPSM2, GPSM3, GPT2, GRAMD1B, GRAMD2B, GREB1L, GRIK2, GRIK3, GRK3, GRK5, GRN, GRXCR2, GSDMD, GSE1, GTF2IRD2B, GUCY1A1, GUCY1A2, GUCY1B1, GULP1, GXYLT2, GYG2, GYPC, GZMA, GZMB, GZMH, GZMK, GZMM, HACD1, HACD2, HAT1, HAX1, HCFC1R1, HCK, HCLS1, HCST, HDAC1, HDAC2, HDAC9, HDDC2, HDGFL3, HECW2, HEG1, HES4, HEY1, HEYL, HIGD1A, HIGD1B, HILPDA, HINT2, HIP1, HK2, HLCS, HMCN2, HMGCS1, HMOX1, HMOX2, HNMT, HNRNPUL1, HOMER1, HOOK2, HOPX, HPCAL1, HPGDS, HPSE2, HRC, HRCT1, HSD17B10, HSD17B11, HSF1, HSH2D, HSPA12A, HSPA12B, HSPA6, HSPB3, HSPB6, HSPB7, HSPH1, HTRA3, HYAL1, HYAL2, HYCC1, IARS1, ICA1, ICAM1, ICAM2, ICAM3, ID1, ID2, ID4, IDH3G, IDI1, IDS, IER3IP1, IER5L, IFI27, IFI35, IFI44L, IFI6, IFIT1, IFIT3, IFITM1, IFNG, IFRD2, IGF1, IGFBP2, IGFBP3, IGFBP5, IGFBP6, IGSF11, IGSF6, IKZF1, IKZF3, IL13RA1, IL18, IL18R1, IL1R1, IL1RAP, IL1RAPL1, IL1RAPL2, IL2RB, IL2RG, IL32, IL33, IL33R, IL3RA, IL4R, IL6, IL7R, ILF3, ILRUN, IMPA2, INAFM1, INPP4A, INPP4B, INPP5D, INPP5F, INSC, INSIG1, INTS10, INTS12, IP6K1, IP6K2, IPCEF1, IQCK, IQGAP2, IQSEC1, IRAG1, IRF1, IRS2, ISG20, ISYNA1, ITGA4, ITGA5, ITGA6, ITGA7, ITGA8, ITGAL, ITGAM, ITGAX, ITGB2, ITGB4, ITGB7, ITGB8, ITGBL1, ITIH5, ITK, ITM2A, ITM2C, ITPKC, JAG2, JAM2, JAML, JCAD, JOSD1, JPH2, KANK3, KANK4, KAZN, KBTBD12, KCNAB1, KCND3, KCNE1, KCNE4, KCNH8, KCNIP1, KCNIP2, KCNJ8, KCNMA1, KCNMB1, KCNMB4, KCNQ3, KCNT2, KCTD1, KCTD12, KCTD3, KCTD9, KDELR1, KDM5B, KDR, KHDRBS3, KIAA0040, KIAA1671, KIF13B, KIF16B, KIFC3, KIRREL1, KIRREL3, KLB, KLF3, KLF4, KLHDC8B, KLHL23, KLHL29, KLHL3, KLHL31, KLHL7, KLRB1, KLRC1, KLRD1, KLRF1, KLRG1, KPNA5, KRAS, KYNU, L1CAM, L3MBTL4, LAIR1, LAMA2, LAMA3, LAMA5, LAMB1, LAP3, LAPTM4B, LAPTM5, LARP6, LAT, LBH, LBP, LBR, LCK, LCLAT1, LCN6, LCP1, LCP2, LDB2, LDB3, LDLR, LDLRAD3, LEP, LGALS12, LGALS3BP, LGALS9, LGI4, LGMN, LHFPL2, LILRA5, LILRB2, LILRB3, LILRB5, LIMD1, LIMD2, LIN7A, LIPE, LMAN1, LMO3, LMO7, LMOD1, LMOD2, LMTK1, LNX1, LONRF1, LPAR1, LPAR6, LPCAT2, LPCAT3, LPIN1, LPIN2, LPIN3, LPL, LRIG1, LRP6, LRRC2, LRRC32, LRRC39, LRRC49, LRRC4C, LRRC8A, LRRC8B, LRRK2, LRRTM3, LRRTM4, LSAMP, LSM2, LSM5, LSM6, LSP1, LST1, LTB, LTBP4, LUC7L2, LUM, LVRN, LY6E, LY96, LYAR, LYN, LYPD6, LYVE1, LYZ, LZTS1, MACROD2, MAF, MAFB, MAFF, MAGED2, MAGI3, MAGT1, MAK, MAL, MALL, MAMLD1, MAN1A1, MAN2A1, MAN2C1, MANBA, MAOA, MAP1B, MAP2, MAP2K3, MAP2K6, MAP3K11, MAP3K14, MAP3K4, MAP3K6, MAP4K5, MAP7D3, MAPK10, MAPK4, MAPKAPK2, MARCHF1, MARCHF3, MARCKSL1, MARCO, MAST2, MAT2B, MATK, MATN2, MB21D2, MBD2, MBOAT2, MBP, MCF2L, MCFD2, MCMBP, MCOLN1, MCTP1, MCTP2, MCTS1, MCU, MCUB, MDFIC, ME1, ME3, MEA1, MECOM, MED12L, MED30, MEF2D, MEGF9, MEIS1, MEOX1, MEOX2, MERTK, MESD, MEST, METRNL, METTL16, METTL23, METTL5, MFAP5, MFN2, MFSD1, MFSD6, MGAT1, MGAT4C, MGLL, MGST1, MIB2, MICAL1, MICAL3, MICALL2, MID1, MIER2, MITF, MKNK1, MKNK2, MLEC, MLF1, MLH3, MLIP, MLLT3, MLXIP, MLXIPL, MME, MMP16, MMP19, MMP2, MMP23B, MMP24, MMRN2, MNDA, MOCS1, MOGAT1, MPEG1, MPG, MPLKIP, MPP1, MPP3, MPPED2, MPZ, MPZL1, MRC1, MRC2, MREG, MRGPRF, MRPL13, MRPL17, MRPL18, MRPL21, MRPL22, MRPL24, MRPL27, MRPL32, MRPL35, MRPL40, MRPL42, MRPL55, MRPS18B, MRPS26, MRPS7, MS4A4A, MS4A4E, MS4A6A, MS4A7, MSH3, MSR1, MSX1, MT1A, MTARC1, MTCL2, MTFR1, MTHFD1L, MTHFD2, MTR, MTUS2, MUSK, MVB12B, MX1, MX2, MXD1, MXD4, MXRA8, MYBL1, MYBPC3, MYC, MYCT1, MYH11, MYH6, MYH7B, MYL7, MYL9, MYLIP, MYLK, MYLK3, MYO18B, MYO1B, MYO1D, MYO1E, MYO1F, MYO1G, MYOCD, MYOM1, MYOM2, MYOM3, MYOT, MYOZ2, MYPN, MYRIP, MZT2A, NAB1, NAGK, NALCN, NANS, NAPRT, NAV3, NAXE, NBL1, NCAM1, NCAM2, NCF1, NCF4, NCK2, NCKAP5, NCKAP5L, NCOR2, NCR3, NDEL1, NDN, NDRG2, NDRG3, NDRG4, NDUFAF4, NDUFS3, NEBL, NECTIN2, NEGR1, NEK1, NEK10, NEK6, NES, NET1, NEU1, NEURL1B, NFASC, NFATC4, NFE2L1, NFXL1, NFYC, NGF, NGFR, NHERF1, NHERF2, NHLRC2, NHLRC3, NHP2, NHS, NICOL1, NINJ1, NKAIN3, NKG7, NLGN4X, NLRP1, NMD3, NME4, NME7, NMRK2, NMT2, NNT, NOL3, NOSTRIN, NOTCH1, NOTCH3, NOTCH4, NOVA1, NOX4, NPAS2, NPC1, NPC2, NPDC1, NPL, NR1H2, NR2F2, NR4A2, NRAP, NRGN, NRIP1, NRIP2, NRK, NRN1, NRXN1, NRXN3, NSFL1C, NT5DC2, NTM, NTN1, NTRK2, NTRK3, NUP107, NUP88, NUTF2, NWD2, NXN, OAF, OAT, OAZ2, OBSCN, OCIAD2, ODF2L, OGFRL1, OLFM2, OLFML2A, ORAI1, OSBPL10, OSBPL11, OSBPL1A, OTUD7B, P2RX4, P2RY14, P2RY8, PACRG, PACSIN2, PAG1, PAIP1, PALMD, PAMR1, PANK2, PAPPA, PARL, PARP4, PARP8, PARP9, PARVG, PAWR, PAXX, PC, PCDH1, PCDH17, PCDH7, PCDH9, PCED1B, PCGF3, PCK1, PCOLCE, PCOLCE2, PCSK2, PCSK5, PCSK6, PDE10A, PDE1C, PDE3B, PDE7B, PDE9A, PDGFA, PDGFB, PDGFC, PDGFD, PDGFRB, PDHB, PDIA5, PDLIM1, PDLIM7, PDXK, PDZD2, PDZRN3, PEBP4, PECAM1, PECR, PEF1, PELI1, PELO, PFDN4, PFKFB1, PFKFB3, PGAP1, PGCKA1, PGD, PGF, PGM3, PGP, PHACTR1, PHF1, PHLDA1, PHLDA2, PHLPP1, PHTF2, PID1, PIEZO1, PIGT, PIH1D1, PIK3AP1, PIK3CA, PIK3CD, PIK3IP1, PIK3R3, PIK3R5, PILRA, PIM1, PIN4, PIP5K1B, PISD, PITPNA, PKDCC, PKIA, PKN3, PKP2, PKP4, PLA2G2A, PLA2G5, PLAAT3, PLAAT4, PLAC8, PLAC9, PLAGL1, PLAT, PLAUR, PLCB4, PLCL2, PLCXD3, PLEC, PLEK, PLEKHA2, PLEKHA6, PLEKHG1, PLEKHG3, PLEKHH2, PLEKHO1, PLIN1, PLIN4, PLIN5, PLK2, PLN, PLOD1, PLOD2, PLP1, PLP2, PLPP7, PLRG1, PLTP, PLXDC1, PLXNA2, PLXNA4, PLXND1, PMAIP1, PMVK, PNP, PNPLA2, PNPLA3, PODN, PODXL, POLR1F, POLR2C, POLR2F, POLR2G, POLR2I, POLR3GL, POM121C, POPDC2, POR, PPARA, PPARG, PPARGC1A, PPARGC1B, PPIC, PPM1A, PPM1G, PPM1K, PPP1R11, PPP1R12C, PPP1R13B, PPP1R13L, PPP1R14A, PPP1R14C, PPP1R18, PPP1R1C, PPP1R3A, PPP1R3C, PPP1R7, PPP1R9A, PPP2R1B, PPP2R2B, PPP2R3A, PPT1, PRDM1, PRDM16, PRELID2, PRELP, PREX2, PRF1, PRICKLE1, PRICKLE2, PRIMA1, PRKAA1, PRKAA2, PRKAR2B, PRKCB, PRKCD, PRKCH, PRKCQ, PRKD1, PRKD3, PRKG1, PRKX, PRNP, PROCR, PROS1, PRPSAP1, PRR16, PRR5, PRRX1, PRUNE2, PRXL2A, PRXL2C, PSMB10, PSMB8, PSMB9, PSMC4, PSMD3, PSTPIP1, PTDSS1, PTGDS, PTGER2, PTGER3, PTGER4, PTGES2, PTGIR, PTGIS, PTGR1, PTH1R, PTK2B, PTN, PTP4A3, PTPN13, PTPN18, PTPN22, PTPN7, PTPN9, PTPRB, PTPRC, PTPRD, PTPRF, PTPRJ, PTPRS, PTPRZ1, PXDN, PXDNL, PXK, PYCARD, PYGL, PYHIN1, RAB27A, RAB29, RAB31, RAB32, RAB8A, RABL6, RAC2, RAD51B, RALB, RALGPS2, RALYL, RAMP1, RAMP2, RAMP3, RAP1GAP2, RAP2A, RAPGEF3, RAPGEF5, RARB, RARRES1, RASA3, RASAL3, RASD1, RASGEF1C, RASGRF2, RASGRP1, RASGRP2, RASGRP3, RASIP1, RASL12, RASSF2, RASSF5, RBBP7, RBFOX1, RBM20, RBM24, RBM47, RBP4, RBP7, RBPMS2, RCAN2, RCL1, RCN1, RECK, REDIC1, REEP1, REL, RELCH, RELN, REM1, RERG, RERGL, RESF1, RETREG1, RETSAT, RFX3, RGCC, RGL1, RGL2, RGL3, RGMA, RGS1, RGS16, RGS2, RGS5, RGS6, RHAG, RHOF, RHOH, RHOJ, RHOT2, RIC3, RIC8B, RIGI, RILPL1, RILPL2, RIN3, RING1, RIPOR1, RIPOR2, RIPOR3, RNASE1, RNASE6, RNASEH2C, RNASET2, RNF114, RNF125, RNF126, RNF144A, RNF144B, RNF150, RNF152, RNF166, RNF167, RNF207, RNF217, RNF24, RNF5, RNPEP, ROBO1, ROBO4, ROR1, ROR2, RPA2, RPGR, RPL3L, RPL7L1, RPN1, RPS15A, RRAD, RRAGA, RRN3, RRP7A, RTKN, RTL8A, RTL8C, RTN4RL1, RUFY2, RUFY3, RUNX3, RUSC2, RUVBL1, RYR2, S100A13, S100A16, S100A4, S100A8, S100A9, S100B, S1PR1, S1PR5, SAA1, SAE1, SAMD12, SAMD3, SAMD4B, SAMD9, SAMSN1, SAP30, SAP30BP, SASH3, SCAMP2, SCARA5, SCARF1, SCCPDH, SCD, SCN3A, SCN5A, SCN7A, SCN9A, SCOC, SCRN2, SDHD, SEC14L1, SEC24D, SECISBP2L, SELENBP1, SELENOM, SELL, SEMA3A, SEMA3B, SEMA3C, SEMA4B, SEMA4C, SEMA4D, SEMA5A, SEMA5B, SEMA6B, SEMA6D, SEPTIN1, SEPTIN11, SEPTIN4, SEPTIN6, SERPINA1, SERPINB9, SERPINE2, SERPINF1, SERPINI1, SESTD1, SETD7, SGCB, SGCD, SGCG, SGIP1, SGK1, SGPL1, SH2B3, SH2D1A, SH2D2A, SH2D3C, SH3PXD2B, SH3RF1, SH3RF2, SH3RF3, SH3TC1, SHANK3, SHC4, SHE, SHFL, SHISA6, SHISA9, SHKBP1, SHMT1, SHROOM3, SHROOM4, SIDT2, SIGLEC1, SIK2, SIPA1L1, SIPA1L2, SIRAL2, SKAP1, SKAP2, SKI, SKIL, SLA, SLC11A1, SLC12A2, SLC14A1, SLC16A10, SLC16A12, SLC16A7, SLC19A2, SLC19A3, SLC1A3, SLC22A23, SLC22A3, SLC24A3, SLC27A6, SLC2A13, SLC2A5, SLC2A9, SLC30A7, SLC35D4, SLC35F1, SLC38A1, SLC38A11, SLC39A14, SLC40A1, SLC41A1, SLC43A2, SLC44A1, SLC44A2, SLC4A3, SLC4A4, SLC5A1, SLC5A6, SLC66A2, SLC7A10, SLC7A6, SLC7A6OS, SLC7A7, SLC9A9, SLCO2B1, SLCO4A1, SLCO5A1, SLF2, SLFN12L, SLIT2, SLIT3, SLK, SMAD3, SMAD6, SMAP2, SMARCC2, SMARCD3, SMC1A, SMC6, SMIM12, SMIM19, SMIM3, SMIM30, SMOC2, SMURF2, SMYD1, SMYD2, SNCA, SNCG, SNED1, SNRPA1, SNTG2, SNW1, SNX2, SNX31, SOCS1, SOCS2, SOCS5, SOD2, SOD3, SORBS3, SORCS1, SORL1, SOX10, SOX17, SOX18, SOX4, SOX6, SOX7, SP110, SPATA22, SPATS2, SPECC1, SPHKAP, SPI1, SPN, SPOCK1, SPOCK2, SPON1, SPON2, SPP1, SPRED2, SPRY2, SPSB1, SPTLC2, SPTSSA, SREBF1, SRGAP2, SRGAP2B, SRGN, SRL, SRPX, SRPX2, SRSF1, SS18, SSBP4, SSH1, SSR3, SSTR2, ST3GAL4, ST3GAL5, ST3GAL6, ST6GALNAC3, ST6GALNAC5, ST7, ST8SIA1, ST8SIA4, STAB1, STARD9, STAT1, STAT4, STAT5A, STAT5B, STC1, STEAP2, STEAP4, STIM2, STING1, STK10, STK17A, STK17B, STK32A, STK33, STK39, STK4, STOML2, STOX1, STOX2, STRADB, STRBP, STRN, STXBP2, STXBP3, STXBP6, SULF1, SULF2, SURF1, SUSD6, SVEP1, SVIP, SWAP70, SYK, SYN2, SYNDIG1, SYNE3, SYNM, SYPL1, SYTL1, SYTL2, SYTL3, TACC2, TAF2, TAGAP, TAGLN, TAMALIN, TANGO6, TAP2, TBC1D1, TBC1D10C, TBC1D14, TBC1D15, TBC1D16, TBC1D2B, TBC1D4, TBC1D8, TBCC, TBCD, TBL1X, TBX18, TBX2, TBX20, TBX21, TBX3, TBX5, TBXAS1, TC2N, TCAF1, TCEA1, TCEAL1, TCEAL4, TCEAL8, TCEAL9, TCF15, TCF21, TCIM, TCIRG1, TCN2, TECRL, TEK, TENM2, TENM3, TENM4, TENT5C, TERF1, TES, TESC, TET2, TFEC, TFPI, TFRC, TGFB1, TGFB1I1, TGFBI, TGM2, THBD, THBS1, THBS2, THBS4, THEMIS, THEMIS2, THRSP, THSD4, THUMPD1, TIAM1, TIAM2, TIE1, TIMP4, TINAGL1, TIPARP, TKT, TLR2, TM4SF1, TM4SF18, TMBIM1, TMC6, TMC8, TMED4, TMEFF2, TMEM106A, TMEM108, TMEM109, TMEM116, TMEM126B, TMEM131L, TMEM132B, TMEM132C, TMEM150C, TMEM164, TMEM167A, TMEM176B, TMEM178B, TMEM182, TMEM204, TMEM205, TMEM242, TMEM263, TMEM273, TMEM51, TMEM65, TMEM67, TMEM70, TMEM71, TMEM88, TMEM9B, TMF1, TMOD2, TMTC2, TMX1, TNFAIP1, TNFAIP2, TNFAIP3, TNFAIP6, TNFAIP8, TNFRSF10B, TNFRSF19, TNFRSF21, TNFSF10, TNFSF12, TNFSF13B, TNIK, TNIP1, TNNT1, TNNT3, TNXB, TOB1, TOM1L2, TOMM40, TOX, TOX4, TP53I11, TPD52L2, TPM2, TPM3, TPO, TPP1, TPPP3, TPRG1, TPST1, TRABD, TRABD2B, TRAF3, TRAF3IP3, TRAK2, TRAPPC12, TRAPPC2L, TRAPPC3, TRAPPC4, TRARG1, TRDN, TRHDE, TRIB2, TRIM13, TRIM22, TRIM38, TRIM54, TRIM55, TRIM63, TRIP10, TRIQK, TRMT10B, TRPM3, TSC22D4, TSEN54, TSHZ2, TSHZ3, TSNAX, TSPAN11, TSPAN13, TSPAN18, TSPAN5, TSPAN7, TSPAN9, TSSC4, TSTD1, TTC21B, TTC27, TTC38, TTLL5, TTLL7, TTYH3, TUBA4A, TUBB2A, TULP3, TWIST2, TWSG1, TXK, TXLNB, TXNDC15, TXNDC9, TYMP, TYROBP, UAP1, UBA2, UBA3, UBAC1, UBB, UBE2A, UBE2F, UBE2J1, UBE2O, UBE2S, UBE2V2, UBTD2, UBXN11, UCP2, UGCG, UHRF2, ULK4, UNC5C, UNC93B1, UPF3B, UROD, USP13, USP2, USP25, USP28, USP45, UST, VAMP2, VAMP3, VAMP5, VAMP8, VASN, VAT1, VAV1, VAV3, VBP1, VCAN, VEGFC, VEGFD, VGLL3, VIPR2, VIT, VKORC1L1, VOPP1, VSIG4, VTI1B, VWA1, VWC2, VWF, WARS1, WASF3, WBP1L, WDR45B, WFDC1, WNK2, WTIP, XAF1, XCL2, XIRP2, XKR4, XPR1, XRRA1, XYLT1, YWHAH, ZAP70, ZBTB46, ZBTB7A, ZBTB7C, ZC3H12C, ZC3HAV1, ZCCHC10, ZCRB1, ZDHHC17, ZFAND1, ZFYVE21, ZNF117, ZNF22, ZNF423, ZNF428, ZNF462, ZNF532, ZNF536, ZNF652, ZNF710, ZNG1E, ZNRF2, ZSWIM6
Column: mmc4.txt--NAME

Paper: PMC11872574 (part 1 of 2)
